Gene lists read by software from the paper's tables and supplementary files (Rummagene). Names were converted to human gene symbols, whatever the organism studied; row order is not kept.

Genes (26): ADRA1B, APOC1, ARL11, ASF1B, ATP6V0D2, CENPI, CENPK, CENPL, COTL1, FLACC1, GINS1, GINS2, GPR158, HSPB7, IL36RN, KCNA1, KIF26B, LUM, ODAD4, PI3, RMI2, RYR3, SERPINA5, SPC25, UBXN10, ZBTB32
Column: 41598_2021_Article_83668.nxml--Gatekeepers
Caption: We selected two pathway databases: the reactome pathways and the KEGG pathways. In Table **3**  Machine learning selected genes: Reactome and KEGG pathways involved. The pathways that could be related to squamous cell carcinoma of the lung are shown in Reactome column. Most of the genes do not have a pathway related to KEGG database, they are labeled as null. If there were more than three pathways available in either database just three pathways or less were selected when its biological function could be useful in cancer progression, growth, or maintenance. If just one pathway was available, it was written in the corresponding field. Null is used when no hits were found in the database. Only. genes that do not appear in either database were not presentedARPC5ABCA1HORMAD2C3orf52TMTC3MUC4CALM1PRG2

Genes (11): ABCA1, ARPC5, C3orf52, CALM1, DSTYK, HORMAD2, MUC4, PRG2, RBM6, SYT15, TMTC3
Column: 41598_2021_Article_83668.nxml--HGCN_tag_for_probe_tag_or_genebank_annotation

Genes (8): ABCA1, ARPC5, C3orf52, CALM1, HORMAD2, MUC4, PRG2, TMTC3
Column: 41598_2021_Article_83668.nxml--Name

Paper: PMC7921642
